Paper: PMC5390115 (part 19 of 38)
Source: Rummagene, which extracts columns of genes from supplementary tables. Genes are given as human symbols even where the study used another organism, and not in the table's order.

Column: mmc5.xlsx-H1-EC1-Unnamed_2
Genes (915): A4GALT, ABCA13, ABCA6, ABCA8, ABCC3, ABCC4, ABI3BP, ACOT2, ACOX2, ACTA1, ACTC1, ACTG2, ACTN2, ACTN3, ADAM33, ADAMTS12, ADAMTS14, ADAMTS15, ADAMTS2, ADAMTS6, ADAMTSL1, ADAMTSL4, ADGRB2, ADIRF, AEBP1, AGPAT2, AGTR1, AHNAK2, AK5, AKR1B10, AKR1C1, AKR1C2, AKR1C3, ALCAM, ALDH1A3, ALDH1L2, ALDH3A1, ALDH3B1, ALPK2, AMPH, ANGPT1, ANKH, ANKRD34A, ANKRD35, ANPEP, APCDD1L, APOBEC3G, APOE, AREG, ARHGAP10, ARHGAP22, ARHGAP6, ARHGEF25, ARNT2, ARPP21, ARRDC4, ARSI, ARSJ, ARSL, ASIC1, ASS1, ATOH8, ATP1A2, ATRNL1, AVPI1, B3GNT9, B4GALNT4, BAIAP2L1, BDKRB1, BDKRB2, BDNF, BEND6, BEST1, BHLHE41, BHMT2, BICC1, BLVRA, BMP4, BMPR1A, BMPR1B, BNC2, BRSK1, BTN3A3, C14orf132, C1QL1, C1QTNF1, C1QTNF7, C1R, C1S, C2, C7, CA12, CACNA1A, CACNA1H, CACNA1S, CACNA2D1, CADM2, CADPS, CALHM2, CAMK1G, CAMK2A, CAMK2N1, CAND2, CARD16, CASP1, CASQ2, CBLN3, CBR1, CCDC102B, CCDC68, CCDC8, CCDC80, CCDC9B, CCN4, CD248, CD4, CD44, CD68, CDC25B, CDC50B, CDCP1, CDH11, CDH15, CDH6, CDK14, CDKN2A, CEBPB, CEMIP, CEND1, CEP170B, CERCAM, CES4A, CFB, CFH, CFTR, CHI3L1, CHN1, CHPF, CHRD, CHRNA1, CHRND, CHRNG, CKM, CLCA2, CLDN11, CLEC3B, CLIP4, CLMP, CLSTN2, CLU, CMBL, CMKLR1, CNTNAP3, COL12A1, COL14A1, COL16A1, COL19A1, COL1A1, COL1A2, COL24A1, COL26A1, COL3A1, COL4A6, COL5A3, COL6A1, COL6A2, COL6A3, COL7A1, COL8A1, COL8A2, COL9A3, COPZ2, COX7A1, COXFA4L2, CPE, CPED1, CPNE7, CPS1, CPZ, CRABP1, CRABP2, CRISPLD2, CRYAB, CSDC2, CSF1, CSPG4, CST1, CST3, CTF1, CTSF, CTSK, CUEDC1, CX3CL1, CXCL12, CYB5R2, CYBRD1, CYGB, CYP1B1, CYP26B1, CYP3A7, CYP4X1, CYS1, DAAM2, DACT1, DACT3, DCBLD2, DCN, DDR1, DDR2, DDX43, DEPDC7, DES, DGAT2, DHX58, DIRAS1, DIRAS3, DKK3, DLG3, DLG5, DMD, DNAI3, DNAJC12, DNM1, DOCK10, DOCK7, DSE, DSEL, DTX3, DUSP2, EBF2, ECHDC3, ECM2, EDNRA, EEF1A2, EFHD1, EFS, EGFR, EGR1, EHD3, ELFN2, ELOVL4, EMILIN1, EMP2, ENOX1, EPB41L3, EPB41L4B, EPHA4, EPHB2, EPHX1, EPS8, ERBB2, EREG, ERMP1, ERRFI1, ESPNL, ETV1, EYA4, F10, F13A1, F3, FAH, FAIM2, FAM110B, FAM131B, FAM13A, FAM13C, FAM167A, FAM180A, FAM20C, FAP, FAT1, FBLN1, FBLN2, FBLN5, FBXO2, FBXO32, FBXO44, FGF1, FGF2, FGF5, FGF7, FGFR4, FGFRL1, FHL1, FHL2, FIBCD1, FILIP1L, FKBP11, FLNC, FLRT2, FLVCR2, FMOD, FN1, FNDC5, FOXC2, FOXD1, FOXD2, FOXF1, FOXF2, FOXL1, FOXP1, FOXP4, FOXQ1, FRMD6, FRZB, FST, FTH1, FXYD1, FZD1, FZD2, FZD7, G0S2, GABBR1, GABRA2, GADD45B, GADD45G, GAL, GAL3ST4, GALNT5, GAREM1, GAS6, GAS7, GBP1, GBP3, GDF5, GDNF, GEM, GFPT2, GGT1, GGT5, GJB2, GK, GLI1, GLI2, GLIPR1, GLIS1, GLT8D2, GNG12, GP1BB, GPC1, GPM6B, GPNMB, GPR153, GPR176, GPRASP1, GPRC5A, GREM1, GRIA4, GSTM2, GSTM5, GXYLT2, H2AC6, H2BC18, HAGHL, HAS2, HCN2, HECW1, HEYL, HGF, HIC1, HOXA5, HRC, HRH1, HS3ST3A1, HSD11B1, HSPB6, HSPB7, HTR2B, HTRA1, IAH1, ICAM5, IFI30, IFI44, IFI44L, IFIT1, IFIT2, IFITM1, IFITM10, IGDCC4, IGF2, IGFBP5, IGFBP6, IGFBP7, IGFN1, IKBKE, IL11, IL17RC, IL1R1, IL21R, INHBA, INSC, IP6K3, IQSEC2, IRF2BPL, IRS2, IRX3, ISLR, ITGA10, ITGA11, ITGA7, ITGB4, ITGB8, ITGBL1, JAKMIP2, JAM2, JSRP1, KAZALD1, KCND2, KCNE4, KCNK2, KCNMA1, KCNN4, KDELR3, KIAA1614, KIAA1755, KLF4, KLHL41, KLRC3, KLRK1, KRABD1, KREMEN1, KY, LAMA1, LAMA2, LAMB3, LARP6, LCNL1, LEF1, LGALS1, LGALS3, LGALS3BP, LGI4, LIF, LMO7, LMOD1, LOC728392, LOX, LOXL1, LOXL3, LOXL4, LPAR1, LRFN5, LRIG1, LRP1, LRP11, LRP5, LRRC1, LRRC17, LRRN3, LRRN4CL, LRRTM2, LSAMP, LSP1, LTBP3, LTBP4, LUM, LY6E, LYNX1, LYPD1, LZTS1, MAB21L1, MAB21L2, MAGED4B, MAMDC2, MAOA, MAP1A, MAP3K20, MAP3K5, MAPK10, MAPK15, MATN2, MDGA1, MEDAG, MEGF10, MEOX2, METRNL, MFAP4, MGARP, MGAT3, MGLL, MGP, MGST1, MICOS10-NBL1, MLPH, MMP11, MMP23B, MMP3, MORC4, MOXD1, MR1, MRC2, MRGPRF, MSC, MT1A, MT1E, MT1G, MT1X, MT2A, MTCL1, MTMR11, MUSTN1, MVP, MXRA5, MXRA8, MYBL1, MYBPH, MYC, MYH3, MYH8, MYL1, MYL11, MYL9, MYO18B, MYOCD, MYOD1, MYOG, MYOM1, MYPN, NACAD, NAV3, NBL1, NCS1, NEB, NECAB3, NEFM, NEGR1, NEXN, NFATC4, NFIC, NFIX, NHS, NKAPL, NKX3-1, NOTCH2, NPNT, NPTX1, NPTXR, NR1D1, NR1H3, NR2F1, NR2F2, NR4A2, NTN1, NTN4, NTNG2, NTRK3, NUPR1, NXPH4, OLAH, OLFM2, OLFML1, OLFML2A, OLFML2B, OLFML3, OSBPL1A, OSBPL5, OSBPL6, OSR1, OSR2, P2RX4, P2RX6, P3H3, P4HA3, PABPC1L, PACSIN3, PADI2, PAG1, PAK1, PALLD, PALM2AKAP2, PAMR1, PAPLN, PAPPA, PAQR5, PARD3, PARD6G, PAX8, PCBP3, PCDH18, PCDHGA12, PCDHGA2, PCDHGA3, PCDHGA4, PCDHGA5, PCDHGA6, PCDHGA7, PCDHGB3, PCDHGB5, PCDHGC5, PCNX2, PCOLCE, PDE4A, PDE4DIP, PDE5A, PDGFC, PDGFRA, PDGFRB, PDGFRL, PDLIM4, PDZRN3, PELI3, PER3, PHKA1, PHLDB3, PIANP, PID1, PIF1, PIK3R2, PIP4K2C, PKDCC, PKNOX2, PLA2G4A, PLA2R1, PLAAT4, PLAC9, PLAT, PLCE1, PLCH2, PLEKHA4, PLEKHG4, PLEKHH2, PLPP7, PLPPR4, PLSCR4, PLTP, PLXDC1, PLXDC2, PMAIP1, PMM1, POSTN, PPARG, PPFIBP2, PPL, PPP1R14A, PPP1R1B, PPP1R3C, PRDM8, PRG4, PRICKLE2, PRKAA2, PRKCA, PRPH2, PRR16, PRRT3, PRRX1, PRSS12, PSD, PSD4, PSMB8, PTGDR2, PTGDS, PTGER2, PTGER4, PTGES, PTGFR, PTGIR, PTGIS, PTGS1, PTN, PTPN13, PTPN3, PTPRJ, PTPRS, PTX3, PXYLP1, PYCR1, PYGM, QPRT, RAB27B, RAB36, RAB3IL1, RANBP3L, RASL10B, RASL11A, RASL12, RDH10, REEP2, RET, RFLNA, RGS17, RGS4, RGS9, RIPOR3, RNASEL, RNF112, RNF175, RNF212, ROBO3, ROR2, RRAD, RUNX1, RUNX2, RWDD2B, RYR1, S100A6, S1PR3, SCARA3, SCARF2, SCG2, SCG5, SDC1, SDC2, SDK1, SECTM1, SEMA3A, SEMA3B, SEMA3C, SEMA3D, SEMA5A, SEPTIN4, SEPTIN5, SERPINA3, SERPINE1, SERPINE2, SERPINF1, SERTAD4, SESN3, SFRP2, SGCA, SGCD, SGIP1, SGPP1, SHB, SHD, SHISA2, SHISA4, SHOX2, SHROOM3, SIDT1, SIX1, SIX2, SIX4, SLC14A1, SLC16A12, SLC16A6, SLC1A1, SLC1A3, SLC30A10, SLC37A1, SLC38A4, SLC39A4, SLC4A3, SLC6A1, SLC6A13, SLC6A15, SLC6A9, SLC7A14, SLC7A8, SLFN11, SLITRK2, SLITRK6, SMAD7, SMARCD3, SMIM3, SMO, SMOC1, SMYD1, SNAI1, SNAP25, SNED1, SNTA1, SOBP, SOD3, SORCS2, SOX9, SP110, SP140L, SPEG, SPIRE2, SPOCD1, SPOCK1, SPON2, SPSB1, SPTLC3, SQOR, SRGAP3, SRGN, SRL, SRPX2, SSC5D, SSPN, ST6GALNAC2, STAC3, STAMBPL1, STC2, STEAP3, STK17B, STMN3, STRA6, STX1B, SUGCT, SUSD2, SUSD5, SVEP1, SYNC, SYNDIG1, SYNPO2, SYPL2, SYT7, SYTL2, SYTL5, TAF7L, TAGLN, TAP1, TAPBPL, TBC1D2, TBX18, TBX2, TBX4, TBX5, TCEA3, TCF7, TEF, TENM4, TENT5A, TENT5C, TF, TFAP2C, TFF3, TFPI2, TGFB2, TGFB3, TGFBI, THBS2, TIAM2, TIMP1, TIMP4, TLR2, TLR4, TMEFF2, TMEM100, TMEM108, TMEM119, TMEM132D, TMEM158, TMEM171, TMEM198, TMEM200B, TMEM200C, TMEM35A, TMEM54, TMEM8B, TMT1A, TMTC1, TNC, TNFAIP6, TNFRSF11B, TNFRSF12A, TNFRSF19, TNFSF11, TNNC1, TNNC2, TNNI1, TNNI2, TNNT1, TNNT2, TNNT3, TPBG, TPCN1, TRANK1, TREM1, TRHDE, TRIB2, TRIM22, TRIM4, TRIM55, TRIM62, TRNP1, TRPA1, TRPC4, TRPS1, TRPV4, TSPYL5, TTC39B, TTC39C, TUB, TWIST1, TWIST2, TXNIP, UAP1, UAP1L1, UBA7, UCN2, UCP2, VASH2, VASN, VAT1L, VCAM1, VCAN, VDR, VEGFA, VGLL3, VPS37D, VSIG10L, VSTM4, VWA1, WFDC1, WFIKKN2, WLS, WNT16, WNT5A, WNT5B, ZCCHC24, ZFHX4, ZFP3, ZIC1, ZIC2, ZIC4, ZNF385A, ZNF385D, ZNF454, ZNF503, ZNF528, ZNF662, ZP1

Column: mmc5.xlsx-H1-EC1-Unnamed_4
Genes (42): ACTN2, ACTN3, ADAM15, AEBP1, ALCAM, ARHGAP6, BCL2, BMPR1B, CD24, CD34, CD4, CD44, CD93, CDH11, CDH15, CDH26, CDH5, CDH6, CERCAM, CLCA2, CLDN11, CLDN5, CLDN7, CLSTN2, CNTNAP3, COL12A1, COL14A1, COL16A1, COL19A1, COL24A1, COL3A1, COL4A6, COL5A3, COL6A1, COL6A2, COL6A3, CPXM2, DSC2, EMB, EMCN, ESAM, F11R

Column: mmc5.xlsx-H1-EC1-Unnamed_5
Genes (42): ADGRG1, AFDN, COL7A1, COL8A1, COL8A2, CX3CL1, CXCL12, DCBLD2, DDR1, DDR2, DLG5, ECM2, EFS, EGFR, EMILIN1, FAT1, FBLN5, FERMT3, FLRT2, FN1, GP1BB, GPNMB, HAPLN1, HSPG2, ICAM2, ICAM5, IGFBP7, IL32, ISLR, ITGA10, ITGA11, ITGA6, ITGA7, ITGA9, ITGB2, ITGB4, ITGB8, LYVE1, MCAM, MPZL2, MTSS1, NEDD9

Column: mmc5.xlsx-H1-EC1-Unnamed_6
Genes (42): ITGBL1, JAM2, LAMA1, LAMA2, LAMB3, LEF1, LGALS3BP, LMO7, LSAMP, MEGF10, MFAP4, MGP, MYBPH, NEGR1, NLGN4X, NLGN4Y, NPNT, PARD3, PCDH1, PCDH10, PCDH12, PCDH17, PCDH18, PCDHA10, PCDHA11, PCDHA12, PCDHA2, PCDHA4, PCDHA6, PCDHAC2, PCDHB12, PCDHB15, PCDHGA12, PCDHGA2, PCDHGA3, PCDHGA4, PCDHGA5, PCDHGA6, PCDHGA7, PCDHGB3, PCDHGB5, PCDHGC5

Column: mmc5.xlsx-H1-EC1-Unnamed_7
Genes (39): CCN4, PCDHB16, PCDHB2, PCDHB9, PCDHGA10, PCDHGB6, PECAM1, PKD1L1, POSTN, PRPH2, PTPRS, RAPH1, RET, ROR2, S1PR1, SCARF1, SCARF2, SDK1, SEMA5A, SNED1, SORBS1, SOX9, SPOCK1, SPON2, SSPN, STAB1, SUSD5, SVEP1, TEK, TGFBI, THBS2, TMEM8B, TNC, TNFAIP6, TNFRSF12A, TPBG, VCAM1, VCAN, VWF

Column: mmc5.xlsx-H1-EC1-Unnamed_8
Genes (23): ACE, AMOT, ANGPT1, ANGPT2, ANPEP, APOB, APOE, APOLD1, ARHGAP22, BMP4, CD44, CDH5, CHD7, COL1A1, COL1A2, COL3A1, CSPG4, CXCL12, CXCR4, DLL4, ECSCR, EDNRA, EFNB2

Column: mmc5.xlsx-H1-EC1-Unnamed_9
Genes (23): EGFL7, EMCN, EREG, FGF1, FGF2, FLT1, FOXC2, FOXF1, FOXO1, GJA4, GJA5, HEY1, ITGA7, KDR, LMO2, LOX, MEOX2, MYO1E, MYOCD, NKX2-5, NR2F2, PLAT, PLXDC1

Column: mmc5.xlsx-H1-EC1-Unnamed_10
Genes (22): NOS2, NOS3, NOTCH4, PGF, PLXND1, PRRX1, PTPRJ, ROBO4, S1PR1, SCG2, SEMA3C, SEMA5A, SHB, SMAD7, SMO, SOX17, SOX18, TBX4, TGFB2, TNFAIP2, TNFRSF12A, VEGFA

Column: mmc5.xlsx-H1-EC1-H1-EC1_vs_PC_monocultures
Genes (1036): A2M, ABCA3, ABHD17A, ABI3, ABLIM1, ABRACL, ABTB2, ACE, ACER2, ACKR3, ACOT11, ACOT9, ACP5, ACVRL1, ADAM15, ADAMTS18, ADAMTS4, ADAMTS5, ADAMTS7, ADAMTS9, ADARB2, ADCY1, ADCY4, ADD2, ADGRF5, ADGRG1, ADGRG6, ADGRL2, ADGRL3, ADGRL4, ADORA2A, ADPRH, AFAP1L1, AFDN, AFMID, AGER, AGFG2, AHR, ALPK3, AMD1, AMH, AMOT, ANGPT2, ANKRD1, ANKRD33, ANKRD46, ANKRD6, ANXA3, AP1S2, APCDD1, APLN, APLNR, APOB, APOLD1, ARAP3, ARG2, ARHGAP18, ARHGAP25, ARHGAP27, ARHGAP31, ARHGAP4, ARHGAP45, ARHGDIB, ARHGEF10, ARHGEF15, ARHGEF16, ARHGEF26, ARHGEF3, ARID3A, ARID3B, ARL15, ARRB1, ARVCF, ASB9, ASGR1, ATG4A, ATP11A, ATP13A2, ATP1B1, ATP8A1, B3GNT2, B4GALT5, B4GALT6, BAALC, BAIAP3, BCL2, BCL6B, BLM, BMP2K, BNC1, BOK, BST2, BTNL9, C1QTNF5, C1orf115, C2CD4B, C8orf44-SGK3, C8orf58, CA13, CA2, CA3, CA8, CACHD1, CACNA2D4, CACNG6, CACNG8, CADM1, CALCRL, CALM1, CALML4, CAPN11, CARD8, CARMIL2, CASKIN2, CASP12, CAVIN1, CBFA2T3, CBL, CBLB, CBLN1, CBX2, CCDC69, CCDC85A, CCDC88C, CCM2L, CCNE2, CCNJ, CCNJL, CCNYL1, CCRL2, CD200, CD22, CD24, CD274, CD300A, CD34, CD40, CD79B, CD93, CDC42EP2, CDCA7, CDH26, CDH5, CDK17, CDR2L, CDS2, CDYL2, CEACAM1, CEACAM21, CECR2, CEMIP2, CENPI, CEP112, CERS1, CETP, CFAP161, CFP, CGNL1, CHAC1, CHD7, CHN2, CHST1, CIDEA, CLDN1, CLDN5, CLDN7, CLEC14A, CLEC1A, CLSPN, CMIP, CMPK2, CMTM3, CNOT6L, COL25A1, COLEC10, CORO7, CPM, CPNE2, CPNE5, CPNE8, CPT1B, CPVL, CPXM2, CRACD, CRACDL, CREG1, CREG2, CREM, CRIM1, CRIP2, CRISPLD1, CRLF3, CRMP1, CRY1, CSF2RB, CSGALNACT1, CSMD2, CTSC, CTXN1, CUBN, CX3CR1, CXCR4, CYP1A1, CYP2S1, CYRIB, CYSLTR1, CYTH4, CYYR1, DAAM1, DAPK1, DCHS1, DCLK2, DDX3Y, DENND11, DENND3, DEPP1, DEPTOR, DGKD, DGKE, DGKH, DHRS7B, DHX32, DIAPH2, DIPK1B, DIPK2B, DISC1, DLC1, DLGAP1, DLL4, DMTN, DOCK4, DOCK6, DOCK8, DOCK9, DOK3, DPEP1, DPPA4, DRC11, DSC2, DTNBP1, DTX4, DUSP6, DUSP7, DYNLT5, DYRK4, DYSF, E2F5, ECSCR, EDN1, EFCAB14, EFCC1, EFEMP1, EFNA1, EFNB2, EFR3B, EGFL7, EGLN3, EHD4, EIF1AY, EIF2B2, EIF4EBP1, ELAPOR2, ELAVL2, ELMO1, EMB, EMCN, EMP1, ENPP4, EOGT, EPB41L4A, EPHB1, EPHX4, EPOR, ERC2, ERG, ESAM, ESM1, ETS1, ETS2, EXOC3L1, EXOC3L2, EXOC6, EZR, F11R, F2RL3, FAM107B, FAM110A, FAM110D, FAM124A, FAM124B, FAM156B, FAM167B, FAM219A, FAM241A, FAM78A, FAM89A, FANK1, FAR2, FCER1G, FCMR, FCN3, FERMT3, FES, FGD4, FGD5, FGF12, FIGNL1, FIGNL2, FILIP1, FKBP1A, FLI1, FLNB, FLOT2, FLT1, FLT4, FMNL3, FNTB, FOLH1, FOXO1, FRAS1, FREM1, FRMD3, FRMD4B, FRMPD2, FSBP, FSCN1, FUT1, FYN, FZD4, GAB2, GAB3, GABRD, GABRR2, GALC, GALNT18, GAS2L3, GASK1B, GATA2, GATA3, GATA4, GCA, GCNT2, GDPD5, GFM1, GFOD1, GFOD2, GIMAP1, GIMAP1-GIMAP5, GIMAP2, GIMAP4, GIMAP5, GIMAP6, GIMAP8, GIPC3, GJA1, GJA4, GJA5, GLUD2, GMFG, GNA14, GNG2, GNG7, GNGT2, GOLGA7B, GPIHBP1, GPR143, GPR160, GPR3, GPR4, GPR75, GPRC5B, GPRIN3, GRAMD1B, GRAP, GRAPL, GRB10, GREB1, GRM2, GRPEL2, GSTM1, GSTT1, GUCY1A2, HAND2, HAPLN1, HAVCR2, HBEGF, HCLS1, HECW2, HES4, HEY1, HHEX, HID1, HIP1, HLA-DQB1, HLA-DRB1, HLX, HMOX2, HOPX, HOXB9, HPGD, HSPA12B, HSPG2, HTRA3, HYAL2, ICA1, ICAM2, ID3, IDH2, IFNGR1, IGDCC3, IGFBP3, IL16, IL1A, IL27RA, IL32, IL3RA, IL4I1, ILDR2, INHBB, INKA1, INPP5D, INSYN1, IPCEF1, IPO11, IQCJ-SCHIP1, IQGAP2, IRAK2, ISG20, ISL1, ITGA6, ITGA9, ITGB2, ITM2A, ITPKB, ITPR3, IVNS1ABP, JAG2, JAM3, JPH1, JPH2, KANK3, KCNA5, KCNA6, KCNC4, KCNF1, KCNJ2, KCNJ5, KCNK5, KCNK6, KCNN2, KCNN3, KCNQ1, KCNQ3, KDM5D, KDR, KHK, KIAA0040, KIAA1549L, KIAA1671, KIF19, KIF26A, KIF5C, KIT, KITLG, KL, KLF2, KLF6, KLHL14, KLHL3, KLHL6, KLK6, KRT18, KRT19, KRT8, L3MBTL3, LAPTM5, LBH, LBR, LCN15, LCOR, LCP1, LCP2, LDB2, LDLRAD2, LGALSL, LHX6, LIMCH1, LIMD2, LIMK2, LIMS1, LIMS3, LIN28B, LIPG, LLGL2, LMNB1, LMO2, LMTK1, LOXHD1, LPCAT2, LPL, LRATD1, LRATD2, LRMDA, LRRC4, LRRC4B, LRRC70, LRRC8B, LRRC8C, LRRN4, LTB, LUZP1, LXN, LY6H, LYL1, LYN, LYSMD2, LYVE1, MAFF, MAGEL2, MAGI1, MALL, MAMLD1, MANSC1, MAP1S, MAP2K1, MAP3K11, MAP3K15, MAP4K2, MAPK11, MAPK13, MARCHF4, MARCKS, MARCKSL1, MASP1, MAST1, MAST4, MATK, MBNL2, MCAM, MCF2L, MECOM, MEF2C, MEGF6, MEX3B, MFAP3L, MFNG, MFRP, MGAT4A, MGAT5B, MGST2, MLF1, MMP1, MMP15, MMP9, MMRN1, MMRN2, MPP1, MPZL2, MRC1, MSANTD3-TMEFF1, MTARC1, MTMR12, MTMR8, MTSS1, MYADM, MYCL, MYCN, MYCT1, MYEF2, MYLK2, MYO10, MYO1E, MYO5C, MYORG, MYOZ3, MYRIP, MYZAP, N4BP2, N4BP3, NBEAL2, NCALD, NDN, NDRG2, NDST1, NEBL, NEDD1, NEDD9, NEIL1, NEK3, NETO1, NEURL1B, NFATC1, NGFR, NKX2-5, NLGN4X, NLGN4Y, NLK, NLRC3, NLRP1, NLRP12, NOD1, NOL4L, NOS2, NOS3, NOSTRIN, NOTCH4, NOVA2, NOX4, NPDC1, NPFFR2, NPR1, NR4A1, NR5A2, NRARP, NRGN, NRP2, NRROS, NSUN7, NUAK1, NUDT14, NUP210, OAS3, OIT3, OSBPL10, P2RY1, PABPC4L, PALD1, PALM2AKAP2, PAQR4, PAQR6, PARVB, PCDH1, PCDH10, PCDH12, PCDH17, PCDHA10, PCDHA11, PCDHA12, PCDHA2, PCDHA4, PCDHA6, PCDHAC1, PCDHAC2, PCDHB10, PCDHB12, PCDHB14, PCDHB15, PCDHB16, PCDHB2, PCDHB8, PCDHB9, PCDHGA10, PCDHGB6, PCSK6, PCTP, PDE2A, PDE3B, PDE4B, PDE4D, PDE6B, PDE6G, PDGFA, PDGFB, PDGFD, PDP1, PDZD2, PECAM1, PGF, PHACTR1, PHF10, PHOSPHO1, PIK3C2B, PIK3CG, PIK3R6, PIPOX, PITPNM2, PITX2, PKD1L1, PKIA, PKN3, PKP2, PLAAT1, PLBD1, PLCB2, PLCG2, PLCL1, PLD1, PLEK2, PLEKHA8, PLEKHG1, PLEKHG5, PLLP, PLS1, PLVAP, PLXNA2, PLXND1, PNP, PODXL, POPDC1, POU2F2, PPM1F, PPP1R13B, PPP1R16B, PPP1R9A, PPP2R2C, PPP2R3B, PRCP, PRDM1, PREX1, PREX2, PRG2, PRKAR2B, PRKCH, PRKD2, PRMT2IP, PRND, PROCR, PROS1, PRR29, PRR5, PRR5L, PRRG3, PRTG, PTCHD1, PTER, PTGER3, PTP4A3, PTPN6, PTPN7, PTPRB, PTPRCAP, PTPRE, RAB38, RAB3C, RAB3D, RALA, RALB, RAMP2, RAP2A, RAPGEF1, RAPGEF2, RAPGEF3, RAPGEF5, RAPH1, RASAL3, RASGEF1B, RASGRF2, RASGRP2, RASGRP3, RASIP1, RASSF2, RB1, RBM24, RBM38, RBPMS2, RCAN2, RCSD1, RELT, RENBP, REPIN1, REPS2, RESF1, RFLNB, RGCC, RGPD2, RGPD4, RGS19, RGS5, RHOH, RHOJ, RHPN1, RIMKLA, RIMS2, RIPOR1, RNASE1, RNASE6, RNF122, RNF125, RNF144A, RNF144B, RNF149, RNF19A, ROBO4, ROPN1L, RORA, RP1L1, RPH3AL, RPIA, RPS10-NUDT3, RPS4Y1, RPS6KA1, RPS6KA2, RPS6KL1, RRAGD, S100A4, S1PR1, SALL4, SAMSN1, SCAMP5, SCARF1, SCHIP1, SCN3B, SCN8A, SCUBE1, SDCBP2, SEC14L1, SEL1L3, SELE, SEMA3F, SEMA3G, SEMA4C, SEMA5B, SEMA6A, SEMA6B, SERPINB3, SERPINB4, SERPINB8, SERPINB9, SH2D3C, SH2D4B, SH3BP5, SH3TC1, SH3TC2, SHANK3, SHC2, SHE, SHROOM2, SHROOM4, SHTN1, SINHCAF, SIPA1, SIPA1L2, SIRPB2, SKAP1, SLAIN1, SLC12A2, SLC12A5, SLC12A7, SLC16A13, SLC16A9, SLC18B1, SLC1A4, SLC27A3, SLC29A1, SLC2A6, SLC35D2, SLC35F2, SLC35G1, SLC35G2, SLC38A1, SLC43A3, SLC44A5, SLC45A4, SLC46A3, SLC49A3, SLC4A11, SLC6A17, SLC7A7, SLC8A3, SLFN13, SLITRK4, SMAD1, SMAGP, SMN2, SMTN, SNCG, SNN, SNRK, SNX10, SORBS1, SOX13, SOX17, SOX18, SOX7, SP6, SPAG1, SPATC1L, SPIN4, SPINK5, SPNS2, SPP1, SPRED3, SPRY1, SPTA1, SPTBN2, SPTBN5, SPTLC2, SRD5A3, SSH2, SSUH2, ST3GAL6, ST6GALNAC3, ST8SIA4, STAB1, STAC, STEAP1, STIM2, STK32B, STMN1, STON2, STRBP, STX11, STX3, STXBP2, SULF1, SULF2, SVIP, SYBU, SYCP2L, SYNGR2, SYNPO, SYT17, TACC3, TAL1, TAMALIN, TBC1D10C, TBC1D3C, TBC1D3H, TBC1D4, TBC1D8, TBC1D9, TCF4, TCF7L1, TDRD10, TEAD4, TECPR1, TEK, TGFA, TGM3, THSD1, THSD7A, THY1, TIE1, TIMP3, TIPE1, TLE2, TLE6, TLNRD1, TM4SF18, TMC6, TMC7, TMC8, TMEFF1, TMEM121B, TMEM131L, TMEM151B, TMEM154, TMEM163, TMEM178A, TMEM204, TMEM233, TMEM235, TMEM255B, TMEM37, TMEM45B, TMEM74B, TMEM88, TMOD2, TNFAIP1, TNFAIP2, TNFRSF11A, TNFRSF25, TNFRSF4, TNFSF10, TNIK, TP53I11, TP53INP2, TRAF6, TRIB3, TRIM24, TRIM47, TRIM6, TRIM71, TSPAN11, TSPAN12, TSPAN13, TSPAN15, TSPAN18, TSPAN2, TSTD1, TTC13, TTC39A, TTC7B, TTC9, TUBB2B, TUBB6, TYRO3, UBALD2, UBE2J1, UBXN10, UNC13A, UNC5B, USHBP1, USP31, USP9Y, UTY, VASH1, VASP, VAV1, VAV3, VEPH1, VIP, VSIG2, VSIR, VWF, WASF1, WDR86, WNK4, WSCD1, XPNPEP2, XYLT1, YES1, YOD1, YPEL2, YWHAH, ZC3H12C, ZC3HAV1L, ZCCHC2, ZDHHC11, ZDHHC13, ZDHHC14, ZDHHC21, ZFY, ZNF101, ZNF114, ZNF185, ZNF366, ZNF443, ZNF467, ZNF704, ZNF710, ZNF711, ZNF792, ZNG1E, ZP2, ZSWIM4

Column: mmc5.xlsx-H1-EC1-Unnamed_13
Genes (825): ABCA3, ABHD17A, ABI3, ABTB2, ACE, ACER2, ACKR3, ADAM15, ADAMTS4, ADAMTS7, ADAMTS9, ADCY1, ADCY4, ADGRF5, ADGRG1, ADGRG6, ADGRL2, ADGRL3, ADGRL4, ADORA2A, AFAP1L1, AFDN, AGFG2, AHR, AIM2, AKAP13, AMH, AMOT, ANGPT2, ANKRD46, ANKRD6, ANXA3, APBB2, APCDD1, APLN, APLNR, APOB, APOLD1, ARAP3, ARHGAP18, ARHGAP25, ARHGAP27, ARHGAP31, ARHGAP4, ARHGDIB, ARHGEF10, ARHGEF15, ARHGEF16, ARHGEF26, ARID3B, ARK2C, ARL15, ARRB1, ASB9, ASGR1, ATG4A, ATP11A, ATP13A2, ATP8A1, AVPR2, B3GNT2, B4GALT5, BAIAP3, BCL2, BCL6B, BLM, BMP2K, BMP3, BNC1, BOK, BRSK2, BTNL9, C2CD4B, CA2, CACHD1, CACNG8, CALCRL, CALM1, CAPN11, CAPN12, CARD8, CASKIN2, CASP10, CASP12, CBFA2T3, CBL, CBLB, CBLN1, CBX2, CCDC85A, CCDC88C, CCM2L, CCNJL, CCNYL1, CCRL2, CD200, CD24, CD300A, CD34, CD40, CD6, CD79B, CD93, CDH26, CDH5, CDK17, CDYL2, CEACAM21, CECR2, CEMIP2, CEP68, CERS4, CETP, CFAP161, CHD7, CHODL, CHRM3, CHST1, CLDN5, CLDN7, CLEC14A, CLEC1A, CMPK2, CMTM2, CNOT6L, COL15A1, CORO7, CPM, CPNE2, CPNE5, CPNE8, CPT1B, CPVL, CPXM2, CRACDL, CREG2, CRIM1, CRIP2, CRISPLD1, CRMP1, CSF2RB, CSGALNACT1, CSMD2, CX3CR1, CXCR4, CYP1A1, CYSLTR1, CYTH4, CYYR1, DAAM1, DAPK1, DCHS1, DDX3Y, DENND11, DENND3, DEPP1, DEPTOR, DGKD, DGKE, DGKH, DHX32, DIAPH2, DIPK1B, DIPK2B, DLGAP1, DLL4, DMTN, DOCK4, DOCK6, DOCK8, DOCK9, DOK3, DPEP1, DPPA4, DRC11, DSC2, DYNLT5, DYRK4, DYSF, E2F5, ECSCR, EDN1, EDNRB, EFCAB14, EFNA1, EFNB2, EFR3B, EGFL7, EGLN3, EHD4, EIF1AY, ELAPOR2, ELAVL2, ELMO1, EMB, EMCN, ENPP4, ENTREP2, EPB41L4A, EPHB1, EPOR, ERC2, ERG, ESAM, ESM1, ETS1, EXOC3L1, EXOC3L2, F11R, F2RL3, FAM107B, FAM110A, FAM110D, FAM124A, FAM124B, FAM167B, FAM219A, FAM241A, FAM78A, FAM89A, FAR2, FBXL7, FCER1G, FCMR, FERMT3, FES, FGD4, FGD5, FGF12, FIGNL2, FILIP1, FLI1, FLNB, FLT1, FLT4, FMNL3, FOLH1, FOXI2, FOXO1, FRAS1, FRAT1, FRAT2, FREM1, FRMD3, FRMD4B, FRMPD2, FSTL4, FUT1, FZD4, GAB1, GABRA3, GABRD, GABRQ, GALNT18, GARRE1, GAS2L3, GASK1B, GATA2, GATA3, GATA4, GCNT2, GDPD5, GFM1, GFOD1, GIMAP1, GIMAP1-GIMAP5, GIMAP4, GIMAP5, GIMAP6, GIMAP8, GIPC3, GIT2, GJA1, GJA4, GJA5, GLUD2, GMFG, GNA14, GNG7, GNGT2, GOLGA7B, GPHRB, GPIHBP1, GPR143, GPR4, GPRC5B, GPRIN3, GRAMD1B, GRAP, GRB10, GREB1, GRM2, GRPEL2, GSTM1, GSTT1, GUCY1A2, HAPLN1, HBEGF, HCLS1, HECW2, HES4, HEY1, HGFAC, HHEX, HID1, HLA-DQB1, HLX, HMOX2, HOMER1, HOPX, HOXB9, HOXD1, HPGD, HSPA12B, HSPG2, HTRA3, ICA1, ICAM2, IGDCC3, IGFBP3, IL16, IL1A, IL27RA, IL32, IL3RA, ILDR2, INHBB, INKA1, INPP5D, INSYN1, IPCEF1, IPO11, IQCJ-SCHIP1, IQSEC1, IRAK2, ISL1, ISL2, ITGA6, ITGA9, ITGB2, ITM2A, ITPKB, ITPR3, IVNS1ABP, IZUMO1, JAG2, JCAD, JPH3, KALRN, KANK3, KBTBD11, KCNA5, KCNA6, KCNC4, KCNJ2, KCNK5, KCNN1, KCNN3, KCNQ1, KCNQ3, KDM5D, KDR, KIAA0040, KIAA1549L, KIAA1671, KIF19, KIF26A, KIF5C, KL, KLF2, KLF3, KLF6, KLF7, KLHL14, KLHL3, KLHL4, KLHL6, KLK6, LAPTM5, LBH, LCP2, LDB2, LDLRAD2, LDLRAD4, LGALSL, LGR4, LIMCH1, LIMK2, LIMS3, LIN28B, LIPG, LLGL2, LMO2, LMTK1, LOXHD1, LPL, LRATD1, LRRC4, LRRC4B, LRRC70, LRRC8B, LRRN4, LTB, LUZP1, LXN, LY6H, LYL1, LYN, LYVE1, MACF1, MAGI1, MAMLD1, MANSC1, MAP3K11, MAP3K3, MAP4K2, MAP4K3, MAPK11, MAST1, MAST4, MCAM, MCF2L, MECOM, MEF2C, MEGF6, MEIS2, MFAP3L, MFNG, MGAT4A, MGAT5B, MGST2, MID1, MLF1, MMP1, MMP15, MMP25, MMP9, MMRN2, MPZL2, MRC1, MTARC1, MTMR12, MTSS1, MYCL, MYCN, MYCT1, MYO10, MYO1E, MYO5C, MYORG, MYOZ3, MYRF, MYZAP, N4BP2, N4BP3, NBEAL2, NCALD, NDST1, NEDD1, NEDD9, NEIL1, NEK3, NETO1, NETO2, NEURL1B, NFATC1, NHERF2, NHLH2, NID1, NIPSNAP3B, NKX2-5, NLGN4X, NLGN4Y, NLK, NLRC3, NLRP1, NLRP12, NOD1, NOL4L, NOS2, NOS3, NOSTRIN, NOTCH4, NOVA2, NOX4, NPDC1, NPR1, NR5A2, NRARP, NRGN, NRROS, NUP210, OAS3, OIT3, OSBPL10, P2RY1, PALD1, PAQR4, PAQR6, PARP15, PCDH1, PCDH10, PCDH12, PCDH17, PCDHA10, PCDHA11, PCDHA12, PCDHA2, PCDHA3, PCDHA4, PCDHA6, PCDHAC2, PCDHB11, PCDHB12, PCDHB15, PCDHB16, PCDHB2, PCDHB8, PCDHB9, PCDHGA10, PCDHGB6, PCSK6, PCTP, PDE2A, PDE4B, PDE4D, PDGFB, PECAM1, PGF, PIK3C2B, PIK3CG, PIK3R6, PITPNM2, PKD1L1, PKIA, PKN3, PLBD1, PLCB2, PLCG2, PLCL1, PLD1, PLEK2, PLEKHG1, PLEKHG5, PLEKHH1, PLLP, PLVAP, PLXNA2, PLXND1, PNP, PODXL, PPAN-P2RY11, PPM1F, PPM1H, PPP1R13B, PPP1R16B, PPP1R26, PPP2R2C, PRDM1, PREX1, PREX2, PRG2, PRKAR2B, PRKCH, PRKD2, PRMT2IP, PRND, PROCR, PRR29, PRR5, PRR5L, PRRG3, PRSS1, PRSS2, PRTG, PRXL2C, PTCHD1, PTGER3, PTP4A3, PTPN4, PTPN6, PTPN7, PTPRB, PTPRCAP, PTPRE, PTPRM, PZP, RAG1, RALA, RALGAPA2, RAMP2, RAPGEF1, RAPGEF2, RAPGEF3, RAPGEF5, RAPH1, RASAL3, RASGRF2, RASGRP2, RASGRP3, RASIP1, RASSF2, RB1, RBPMS2, RCAN2, RCSD1, RDX, RELT, RENBP, REPS2, RESF1, RFLNB, RFX3, RGCC, RGPD1, RGPD2, RGPD4, RGS5, RHEBL1, RHOF, RHOH, RHOJ, RHPN1, RIPOR1, RNASE1, RNASE6, RNF125, RNF144A, RNF144B, RNF180, RNF19A, ROBO1, ROBO4, RORA, RP1L1, RPP25, RPS10-NUDT3, RPS4Y1, RPS6KA1, RPS6KA2, S100A4, S1PR1, SALL4, SAMSN1, SCAMP5, SCARF1, SCHIP1, SCN3B, SCN8A, SCN9A, SEC14L1, SEMA3F, SEMA3G, SEMA5B, SEMA6A, SEMA6B, SERPINB3, SERPINB4, SH2D3C, SH2D4B, SH3BP5, SH3TC1, SHANK3, SHE, SHROOM4, SIPA1, SIPA1L2, SIRPB2, SKAP1, SKIDA1, SLC12A2, SLC12A5, SLC16A13, SLC16A9, SLC18B1, SLC22A15, SLC23A2, SLC27A3, SLC2A6, SLC45A4, SLC46A3, SLC49A3, SLC5A4, SLC6A17, SLC7A7, SLC8A3, SLFN13, SLITRK4, SMAD1, SMAGP, SMN2, SNN, SNRK, SNX10, SOCS3, SORBS1, SOX13, SOX17, SOX18, SOX7, SP6, SPATC1L, SPIN4, SPINK5, SPNS2, SPRY1, SPTA1, SPTBN1, SPTBN5, SPTLC2, SSH2, SSUH2, ST3GAL4, ST3GAL6, ST6GALNAC3, ST8SIA4, STAB1, STAC, STARD8, STK10, STK32B, STMN2, STON2, STRBP, STX11, STXBP2, SULF2, SVIP, SYBU, SYCP2L, SYNGR2, TAL1, TBC1D3C, TBC1D4, TBC1D8, TBC1D9, TCF4, TCF7L1, TCP11L2, TDRD10, TDRD7, TDRKH, TECPR1, TEK, THSD1, TIE1, TIPE1, TJP2, TLE2, TLE6, TLNRD1, TM4SF18, TMC1, TMC6, TMC7, TMC8, TMEFF1, TMEM154, TMEM163, TMEM233, TMEM235, TMEM255B, TMEM37, TMEM74B, TMEM88, TMOD2, TNFAIP2, TNFRSF11A, TNFRSF25, TNFRSF4, TNFSF10, TNIK, TP53I11, TP53INP2, TRAF6, TRIM24, TRIM71, TSHZ1, TSPAN13, TSPAN15, TSPAN18, TSPAN2, TSTD1, TTC13, TTC7B, TTC9, TUBB2B, TYRO3, UBE2J1, UNC5B, USHBP1, USP31, USP9Y, UTRN, UTY, VASH1, VAV1, VAV3, VEPH1, VIP, VSIG2, VSIR, VWA5B2, VWF, WASF1, WDR86, WSCD1, XKR4, XYLT1, YPEL2, YWHAH, ZC3HAV1L, ZCCHC2, ZDBF2, ZDHHC14, ZDHHC21, ZFY, ZNF185, ZNF366, ZNF467, ZNF710, ZNF792, ZNG1E, ZP2, ZSWIM4
